Source: Rummagene, which extracts columns of genes from supplementary tables. Genes are given as human symbols even where the study used another organism, and not in the table's order.

Genes (14): CASP1, CD83, CMYA5, DHRS4, FITM1, HOMER1, JMY, LPIN2, MC5R, MSTN, NDC80, SOD2, SPNS2, WNT9A
Column: 3617.nxml--Gene
Caption: overlapped with CD83 gene, which contributes to T lymphocyte proliferation (Pinho et al. 2014) (**Table 2**)  Some candidate genes overlap with the potential regions of artificial selection in Duroc pigsSOD2WNT9AHOMER1JMYCMYA5MC5RNDC80LPIN2CD83FITM1DHRS4CASP1SPNS2MSTN

Paper: PMC6222590
